Paper: PMC8072372
Gene lists read by software from the paper's tables and supplementary files (Rummagene). Names were converted to human gene symbols, whatever the organism studied; row order is not kept.

Column: pnas.2021251118.sd01.xlsx-Secondary_list-human_mouse_homolog
Genes (35): A2M CCN5 CST1 DMBT1 DPT EFEMP1 FAM20B FGA FGL1 FNDC1 GFER GREM1 HPSE HRG ITIH1 LGALS1 MEPE MGP MMRN1 MUC1 NGLY1 NID1 P3H1 PRELP PTK2 RHOD SLPI SNED1 SRPX SULF1 SVEP1 TINAG TNN TSKU YAP1
